Gene lists read by software from the paper's tables and supplementary files (Rummagene). Names were converted to human gene symbols, whatever the organism studied; row order is not kept.

Genes (11): ACTN2, CCR6, CD80, CDSN, CTLA4, ISL1, MYH11, MYOD1, PAX7, PI3, TNFSF11
Column: fonc-13-1183766.nxml-Table_1-Identified_Hub_Gene

Paper: PMC10792052
